Gene lists read by software from the paper's tables and supplementary files (Rummagene). Names were converted to human gene symbols, whatever the organism studied; row order is not kept.

Genes (17): BAZ1B, BRD1, DNMT1, DNMT3B, HDAC1, PBRM1, RIF1, RLF, SETDB1, SMARCA4, SMARCA5, SMARCC1, SMCHD1, SUV39H1, TRIM28, UHRF1, WIZ
Column: gb-2013-14-9-r96.nxml--Human_homolog
Caption: We have now screened a total of approximately 5,000 G**1**  MommeD mutants, causative mutations and disease associationSMCHD1DNMT1SMARCA5HDAC1RLFTRIM28BAZ1BeIF3HSETDB1DNMT3BRIF1SMARCC1PBRM1WIZSUV39H1SMARCA4UHRF1BRD1

Paper: PMC4053835
